Source: Rummagene, which extracts columns of genes from supplementary tables. Genes are given as human symbols even where the study used another organism, and not in the table's order.

Genes (6): TBC1D1, PTTG1IP, XPNPEP3, MAPK9, RPA1, FAM120A
Column: bsr-40-bsr20193160.nxml--Gene_Symbol
Caption: closely associated with RA. The basic characteristics of the six circRNAs are listed in **Table 2**  Basic characteristics of the six differently expressed circRNAsPTTG1IPMAPK9FAM120AXPNPEP3RPA1TBC1D1

Paper: PMC7133114
